Source: Rummagene, which extracts columns of genes from supplementary tables. Genes are given as human symbols even where the study used another organism, and not in the table's order.

Genes (284): AAK1, ACVR1, ACVR1B, ACVR2A, ACVR2B, AKT1, AKT2, AKT3, ATM, ATR, AURKA, BCKDK, BLK, BMP2K, BMPR1A, BMPR1B, BMPR2, BRAF, BRSK1, BRSK2, BUB1, CAMK1D, CAMK1G, CAMK2A, CAMK2B, CAMK2D, CAMK2G, CAMK4, CAMKK1, CAMKK2, CDC42BPA, CDC42BPB, CDC7, CDK1, CDK10, CDK12, CDK13, CDK14, CDK16, CDK17, CDK18, CDK19, CDK2, CDK3, CDK4, CDK5, CDK6, CDK7, CDK8, CDK9, CDKL1, CDKL5, CHEK1, CHEK2, CHUK, CILK1, CIT, CLK1, CLK2, CLK3, CLK4, CSF1R, CSNK2A1, CSNK2A2, DAPK1, DAPK2, DAPK3, DCLK1, DCLK2, DDR2, DSTYK, DYRK1A, DYRK1B, DYRK2, DYRK3, DYRK4, EEF2K, EIF2AK1, EIF2AK2, EIF2AK3, EIF2AK4, EPHA1, ERN1, FAM20C, FES, FYN, GAK, GCK, GRK1, GRK2, GRK3, GRK4, GRK5, GRK6, GRK7, GSK3A, GSK3B, HASPIN, HCK, HIPK1, HIPK2, HIPK3, HIPK4, HUNK, IKBKB, IKBKE, IRAK1, IRAK4, ITK, JAK1, JAK2, LATS1, LATS2, LCK, LIMK2, LRRK2, LTK, LYN, MAK, MAP2K1, MAP2K2, MAP2K4, MAP2K5, MAP2K7, MAP3K1, MAP3K10, MAP3K11, MAP3K15, MAP3K19, MAP3K2, MAP3K20, MAP3K21, MAP3K3, MAP3K5, MAP3K6, MAP3K9, MAP4K1, MAP4K4, MAP4K5, MAPK1, MAPK10, MAPK11, MAPK15, MAPK3, MAPK7, MAPK8, MAPK9, MAPKAPK2, MAPKAPK3, MAPKAPK5, MARK1, MARK2, MARK3, MARK4, MASTL, MELK, MINK1, MKNK1, MKNK2, MOK, MOS, MST1, MTOR, MYLK4, MYO3A, MYO3B, NEK1, NEK11, NEK2, NEK3, NEK4, NEK5, NEK6, NEK7, NEK8, NEK9, NIM1K, NLK, NUAK1, NUAK2, OSR1, PAK1, PAK2, PAK3, PAK4, PAK5, PAK6, PASK, PBK, PDK1, PHKG1, PHKG2, PIM1, PIM2, PIM3, PINK1, PKN1, PKN2, PKN3, PLK1, PLK2, PLK3, PLK4, PRKACA, PRKACB, PRKCA, PRKCB, PRKCD, PRKCE, PRKCG, PRKCI, PRKD1, PRKD2, PRKD3, PRKDC, PRKG1, PRKG2, PRKX, PTK2, PTK6, RAF1, RIPK1, RIPK2, RIPK3, RIPK4, ROCK1, ROCK2, ROS1, RPS6KA2, RPS6KA3, RPS6KA4, RPS6KA5, RPS6KA6, SBK1, SGK1, SGK3, SIK2, SIK3, SLK, SMG1, SNRK, SRC, SRPK1, SRPK2, SRPK3, STK10, STK11, STK16, STK17A, STK24, STK25, STK26, STK3, STK32B, STK32C, STK33, STK38L, SYK, TAOK2, TBK1, TGFBR1, TGFBR2, TLK1, TLK2, TNIK, TNK1, TP53RK, TRPM6, TRPM7, TSSK1B, TSSK2, TSSK6, TTBK1, TTBK2, TTK, TXK, UHMK1, ULK1, ULK2, VRK1, VRK2, WNK1, WNK3, WNK4
Column: 41419_2026_9170_MOESM2_ESM.xlsx-Up_Mouse_IMA_Kinase-Term

Genes (88): AAK1, ACVR1, ACVR1B, ACVR2A, ACVR2B, BMP2K, BMPR1A, BMPR1B, BMPR2, BUB1, CAMK2G, CAMKK1, CAMKK2, CDC42BPA, CDK13, CHUK, CIT, CSNK2A1, CSNK2A2, DDR2, DSTYK, EIF2AK1, EIF2AK3, FAM20C, GAK, GRK1, GRK2, GRK3, GRK4, GRK5, GRK7, HASPIN, HUNK, IKBKE, LRRK2, MAP2K5, MAP3K1, MAP3K10, MAP3K11, MAP3K15, MAP3K21, MAP3K3, MAP3K5, MAP3K9, MASTL, NEK11, NEK2, NEK3, NEK4, NEK5, NEK6, NEK7, NIM1K, OSR1, PBK, PIM2, PIM3, PINK1, PLK1, PLK2, PLK3, PLK4, PRKD1, PRKD2, RIPK3, RIPK4, STK11, STK16, STK3, STK32B, STK38L, TBK1, TGFBR1, TGFBR2, TLK1, TLK2, TP53RK, TRPM6, TRPM7, TSSK1B, TSSK2, TSSK6, TTBK1, TTK, ULK1, VRK1, VRK2, WNK4
Column: 41419_2026_9170_MOESM2_ESM.xlsx-Up_Mouse_BI3406_Kinase-Term

Genes (37): ACVR1, ACVR1B, ACVR2A, ACVR2B, BMPR1A, BMPR1B, BMPR2, CAMK2G, CHUK, CIT, CSNK2A1, CSNK2A2, DSTYK, FAM20C, GRK1, GRK2, GRK3, GRK4, GRK5, GRK6, GRK7, MET, MOS, NEK6, NEK7, OSR1, PIM2, PLK1, PLK2, PLK3, STK16, TGFBR1, TLK1, TLK2, TNK2, TP53RK, TTK
Column: 41419_2026_9170_MOESM2_ESM.xlsx-Up_Mouse_IMA_BI3406_Kinase-Term

Genes (83): ACVR1, ACVR1B, ACVR2A, ACVR2B, AKT2, AURKA, BCKDK, BLK, BMPR1A, BMPR1B, BRAF, CAMK1G, CAMK2G, CDC42BPA, CHUK, CIT, CLK1, DAPK1, DAPK3, DCLK1, DCLK2, DSTYK, EIF2AK1, EIF2AK2, EIF2AK3, EIF2AK4, GRK2, GRK5, IKBKB, LATS2, MAP2K1, MAP2K2, MAP2K5, MAP2K7, MAP3K1, MAP3K19, MAP3K2, MAP3K20, MAP3K21, MAP3K3, MAP4K1, MKNK1, MKNK2, MST1, MYO3A, MYT1, NEK11, NEK3, NEK4, NEK6, NEK7, NEK9, PLK1, PLK2, PLK3, PLK4, PRKCD, PRKCI, PRKX, RAF1, RIPK1, RIPK2, RIPK4, SMG1, SNRK, STK10, STK17A, STK26, STK3, STK32B, STK32C, STK33, TBK1, TGFBR2, TLK1, TRPM7, TSSK6, TTK, ULK1, ULK2, WNK3, WNK4, ZAP70
Column: 41419_2026_9170_MOESM2_ESM.xlsx-Down_Mouse_IMA_Kinase-Term

Genes (33): CAMK1G, CAMK2G, CAMKK2, DAPK1, DAPK3, DCLK1, FGFR1, FGFR2, FGFR3, IRAK4, LTK, MAP2K1, MAP2K2, MAP2K5, MAP3K3, MAP4K1, MAPKAPK2, MAPKAPK3, NUAK2, PKN1, PKN2, PLK1, PRKD1, RIPK1, RIPK3, STK17A, STK32B, STK33, TLK1, TRPM7, TSSK2, WNK3, WNK4
Column: 41419_2026_9170_MOESM2_ESM.xlsx-Down_Mouse_BI3406_Kinase-Term

Genes (312): AAK1, ACVR1, ACVR1B, ACVR2A, ACVR2B, AKT1, AKT2, AKT3, ALK, ATM, ATR, AURKA, AXL, BCKDK, BLK, BMP2K, BMPR1A, BMPR1B, BMPR2, BRAF, BRSK1, BRSK2, BTK, BUB1, CAMK1D, CAMK1G, CAMK2A, CAMK2B, CAMK2D, CAMK2G, CAMK4, CAMKK1, CAMKK2, CDC42BPA, CDC42BPB, CDC7, CDK1, CDK10, CDK12, CDK13, CDK14, CDK16, CDK17, CDK18, CDK19, CDK2, CDK3, CDK4, CDK5, CDK6, CDK7, CDK8, CDK9, CDKL1, CDKL5, CHEK1, CHEK2, CHUK, CILK1, CIT, CLK1, CLK2, CLK3, CLK4, CSF1R, CSK, CSNK2A1, CSNK2A2, DAPK1, DAPK2, DAPK3, DCLK1, DCLK2, DDR1, DDR2, DSTYK, DYRK1A, DYRK1B, DYRK2, DYRK3, DYRK4, EEF2K, EGFR, EIF2AK1, EIF2AK2, EIF2AK3, EIF2AK4, EPHA1, EPHA6, EPHA7, EPHB1, EPHB2, EPHB4, ERBB4, ERN1, FAM20C, FER, FES, FGFR1, FGFR2, FGFR3, FGFR4, FGR, FLT1, FLT4, FRK, FYN, GAK, GCK, GRK1, GRK2, GRK3, GRK4, GRK5, GRK6, GRK7, GSK3A, GSK3B, HASPIN, HCK, HIPK1, HIPK2, HIPK3, HIPK4, HUNK, IKBKB, IKBKE, INSR, IRAK1, IRAK4, JAK2, JAK3, KDR, KIT, LATS1, LATS2, LIMK1, LRRK2, LTK, LYN, MAK, MAP2K1, MAP2K2, MAP2K5, MAP2K7, MAP3K1, MAP3K10, MAP3K11, MAP3K15, MAP3K19, MAP3K2, MAP3K20, MAP3K21, MAP3K3, MAP3K5, MAP3K6, MAP3K9, MAP4K1, MAP4K4, MAP4K5, MAPK1, MAPK10, MAPK11, MAPK15, MAPK3, MAPK7, MAPK8, MAPK9, MAPKAPK2, MAPKAPK3, MAPKAPK5, MARK1, MARK2, MARK3, MARK4, MASTL, MELK, MINK1, MKNK1, MKNK2, MOK, MOS, MST1, MTOR, MYLK4, MYO3A, MYO3B, MYT1, NEK1, NEK11, NEK2, NEK3, NEK4, NEK5, NEK6, NEK7, NEK8, NEK9, NIM1K, NLK, NTRK1, NTRK2, NUAK1, NUAK2, OSR1, PAK1, PAK2, PAK3, PAK4, PAK5, PAK6, PASK, PBK, PDGFRA, PDK1, PHKG1, PHKG2, PIM1, PIM2, PIM3, PINK1, PKN1, PKN2, PKN3, PLK1, PLK2, PLK3, PLK4, PRKACA, PRKACB, PRKCA, PRKCB, PRKCD, PRKCE, PRKCG, PRKCI, PRKD1, PRKD2, PRKD3, PRKDC, PRKG1, PRKG2, PRKX, PTK2B, RAF1, RIPK1, RIPK2, RIPK3, RIPK4, ROCK1, ROCK2, ROS1, RPS6KA2, RPS6KA3, RPS6KA4, RPS6KA5, RPS6KA6, SBK1, SGK1, SGK3, SIK2, SIK3, SLK, SMG1, SNRK, SRC, SRMS, SRPK1, SRPK2, SRPK3, STK10, STK11, STK16, STK17A, STK24, STK25, STK26, STK3, STK32B, STK32C, STK33, STK38L, TAOK2, TBK1, TEC, TESK1, TGFBR1, TGFBR2, TLK1, TLK2, TNIK, TNK2, TP53RK, TRPM6, TRPM7, TSSK1B, TSSK2, TSSK6, TTBK1, TTBK2, TTK, TXK, TYRO3, UHMK1, ULK1, ULK2, VRK1, VRK2, WEE1, WNK1, WNK3, WNK4
Column: 41419_2026_9170_MOESM2_ESM.xlsx-The_Kinase_Library_2024_table_b-Term

Genes (60): BCKDK, BRSK1, BRSK2, CAMK1D, CAMK1G, CAMKK2, CDC42BPA, CDK2, CDK6, CSNK2A2, DAPK1, DAPK2, DAPK3, DCLK1, FGFR1, GRK2, IRAK4, LTK, MAP2K2, MAP2K5, MAP3K10, MAP3K19, MAP3K2, MAP3K20, MAP3K3, MAP4K1, MARK1, MINK1, MST1, MYO3A, NEK4, NEK6, NEK8, NUAK2, PAK2, PAK4, PHKG2, PIM3, PKN1, PKN2, PLK1, PLK2, PLK3, PLK4, PRKCA, PRKCE, PRKCI, RAF1, RIPK2, RIPK3, RIPK4, SIK3, SMG1, STK3, STK32B, STK33, TLK1, TLK2, TSSK6, WNK3
Column: 41419_2026_9170_MOESM2_ESM.xlsx-Down_Mouse_IMA_BI3406_Kinase-Term

Genes (24): ACVR1, ACVR2A, BMP2K, BMPR1A, BMPR1B, CAMKK1, EIF2AK1, EIF2AK2, GAK, GRK1, GRK2, GRK3, GRK4, GRK5, MAP3K2, MAP3K3, MST1, MYO3B, NEK10, PLK2, STK3, TGFBR1, TTK, VRK1
Column: 41419_2026_9170_MOESM3_ESM.xlsx-Up_Human_IMA_Kinase-Term

Genes (151): AAK1, ACVR1, ACVR1B, ACVR2A, ACVR2B, ATM, AURKA, AXL, BLK, BMP2K, BMPR1A, BMPR1B, BRAF, BRSK1, CAMK2G, CAMK4, CAMKK1, CAMKK2, CDC42BPA, CDC42BPB, CDK2, CHEK2, CHUK, CSNK2A1, CSNK2A2, DAPK3, DCLK1, DCLK2, DDR1, DSTYK, EEF2K, EIF2AK1, EIF2AK2, EIF2AK3, EIF2AK4, ERN1, FAM20C, FGR, GAK, GRK1, GRK2, GRK3, GRK4, GRK5, GRK6, GRK7, HASPIN, HUNK, IKBKB, IKBKE, IRAK1, IRAK4, LATS2, LRRK2, MAP2K1, MAP2K2, MAP3K1, MAP3K10, MAP3K11, MAP3K15, MAP3K19, MAP3K2, MAP3K20, MAP3K21, MAP3K3, MAP3K5, MAP3K6, MAP3K9, MAP4K4, MASTL, MATK, MINK1, MKNK1, MKNK2, MOS, MST1, MYLK4, MYO3A, MYO3B, NEK1, NEK10, NEK11, NEK2, NEK4, NEK5, NEK6, NEK7, NEK8, NEK9, NUAK1, OSR1, PAK1, PAK2, PAK3, PAK4, PAK5, PAK6, PHKG1, PHKG2, PINK1, PKN2, PKN3, PLK1, PLK2, PLK3, PLK4, PRKCA, PRKCB, PRKCD, PRKCE, PRKCG, PRKCI, PRKDC, PRKG1, PRKG2, RAF1, RIPK2, RIPK3, RIPK4, ROCK1, ROCK2, SLK, SNRK, STK10, STK17A, STK24, STK25, STK26, STK3, STK32C, STK33, TAOK2, TGFBR1, TGFBR2, TLK1, TLK2, TNIK, TRPM6, TRPM7, TSSK6, TTBK1, TTBK2, TTK, ULK1, ULK2, VRK1, VRK2, WEE1, WNK1, WNK3, WNK4
Column: 41419_2026_9170_MOESM3_ESM.xlsx-Up_Human_BI3406_Kinase-Term

Genes (77): ACVR1, ACVR1B, ACVR2A, ACVR2B, ATM, BLK, BMP2K, BMPR1A, BMPR1B, BMPR2, BRAF, CAMK2B, CAMK2G, CAMKK1, CDK4, CHUK, CSNK2A1, CSNK2A2, DSTYK, EIF2AK1, EIF2AK4, EPHA4, EPHA5, EPHA7, FAM20C, GAK, GRK1, GRK2, GRK3, GRK4, GRK5, GRK6, GRK7, HASPIN, HCK, IKBKB, IRAK1, IRAK4, LATS2, LYN, MAP3K1, MAP3K11, MAP3K15, MAP3K2, MAP3K21, MAP3K3, MAP3K5, MAP3K6, MAP3K9, MATK, MOS, MST1, MYO3A, NEK6, NEK7, OSR1, PINK1, PLK1, PLK2, PLK3, PLK4, PRKCB, PRKCG, PRKDC, PTK2B, RAF1, RIPK4, STK3, STK33, TEC, TGFBR1, TGFBR2, TLK1, TLK2, TRPM7, TTK, ULK1
Column: 41419_2026_9170_MOESM3_ESM.xlsx-Up_Human_IMA_BI3406_Kinase-Term

Genes (235): AAK1, AKT1, AKT2, AKT3, ATM, ATR, AURKA, BCKDK, BMP2K, BMPR2, BRAF, BRSK1, BRSK2, BUB1, CAMK1D, CAMK1G, CAMK2A, CAMK2B, CAMK2D, CAMK2G, CAMK4, CAMKK2, CDC42BPA, CDC42BPB, CDC7, CDK1, CDK10, CDK12, CDK13, CDK14, CDK16, CDK17, CDK18, CDK19, CDK2, CDK3, CDK4, CDK5, CDK6, CDK7, CDK8, CDK9, CDKL1, CDKL5, CHEK1, CHEK2, CHUK, CILK1, CIT, CLK1, CLK2, CLK3, CLK4, CSF1R, DAPK1, DAPK2, DAPK3, DCLK1, DCLK2, DSTYK, DYRK1A, DYRK1B, DYRK2, DYRK3, DYRK4, EIF2AK3, EIF2AK4, EPHA3, ERN1, FGFR1, FGFR3, GAK, GCK, GSK3A, GSK3B, HASPIN, HIPK1, HIPK2, HIPK3, HIPK4, IKBKB, IKBKE, IRAK1, IRAK4, JAK1, JAK2, LATS1, LATS2, LRRK2, LTK, MAK, MAP2K1, MAP3K1, MAP3K10, MAP3K11, MAP3K15, MAP3K19, MAP3K21, MAP3K9, MAP4K1, MAP4K4, MAP4K5, MAPK1, MAPK10, MAPK11, MAPK15, MAPK3, MAPK7, MAPK8, MAPK9, MAPKAPK2, MAPKAPK3, MAPKAPK5, MARK1, MARK2, MARK3, MARK4, MASTL, MELK, MKNK1, MKNK2, MOK, MOS, MST1, MST1R, MTOR, MYLK4, MYO3A, MYO3B, NEK1, NEK11, NEK3, NEK4, NEK5, NEK6, NEK7, NEK8, NEK9, NIM1K, NLK, NTRK1, NTRK3, NUAK1, NUAK2, OSR1, PAK1, PAK2, PAK3, PAK4, PAK5, PAK6, PASK, PBK, PDK1, PHKG1, PHKG2, PIM1, PIM2, PIM3, PINK1, PKN1, PKN2, PKN3, PLK4, PRKACA, PRKACB, PRKCA, PRKCB, PRKCD, PRKCE, PRKCG, PRKCI, PRKD1, PRKD2, PRKD3, PRKDC, PRKG1, PRKG2, PRKX, RAF1, RET, RIPK1, RIPK2, RIPK3, RIPK4, ROCK1, ROCK2, RPS6KA2, RPS6KA3, RPS6KA4, RPS6KA5, RPS6KA6, SBK1, SGK1, SGK3, SIK2, SIK3, SLK, SMG1, SNRK, SRPK1, SRPK2, SRPK3, STK10, STK11, STK16, STK17A, STK24, STK26, STK3, STK32B, STK32C, STK33, STK38L, TAOK2, TBK1, TGFBR2, TLK1, TLK2, TNIK, TP53RK, TRPM6, TRPM7, TSSK1B, TSSK2, TSSK6, TTBK2, TTK, UHMK1, VRK1, VRK2, WNK1, WNK3, WNK4, ZAP70
Column: 41419_2026_9170_MOESM3_ESM.xlsx-Down_Human_IMA_Kinase-Term

Genes (282): AAK1, ACVR1, ACVR1B, ACVR2A, ACVR2B, AKT1, AKT2, AKT3, ALK, ATM, ATR, AURKA, BCKDK, BMP2K, BMPR1A, BMPR1B, BMPR2, BRAF, BRSK1, BRSK2, BUB1, CAMK1D, CAMK1G, CAMK2A, CAMK2B, CAMK2D, CAMK2G, CAMK4, CAMKK1, CAMKK2, CDC42BPA, CDC42BPB, CDC7, CDK1, CDK10, CDK12, CDK13, CDK14, CDK16, CDK17, CDK18, CDK19, CDK2, CDK3, CDK4, CDK5, CDK6, CDK7, CDK8, CDK9, CDKL1, CDKL5, CHEK1, CHEK2, CHUK, CILK1, CIT, CLK1, CLK2, CLK3, CLK4, DAPK1, DAPK2, DAPK3, DCLK1, DCLK2, DSTYK, DYRK1A, DYRK1B, DYRK2, DYRK3, DYRK4, EEF2K, EGFR, EIF2AK2, EIF2AK3, EIF2AK4, EPHA2, EPHA3, EPHA4, EPHA5, EPHA7, EPHB1, EPHB2, EPHB3, ERBB4, ERN1, FER, FES, FGFR1, FGFR4, GAK, GCK, GRK2, GRK3, GRK4, GRK7, GSK3A, GSK3B, HCK, HIPK1, HIPK2, HIPK3, HIPK4, HUNK, IKBKB, IKBKE, IRAK1, IRAK4, JAK2, LATS1, LATS2, LIMK2, LRRK2, LTK, MAK, MAP2K1, MAP2K2, MAP2K4, MAP2K5, MAP3K1, MAP3K10, MAP3K11, MAP3K15, MAP3K19, MAP3K2, MAP3K20, MAP3K21, MAP3K5, MAP3K6, MAP3K9, MAP4K1, MAP4K4, MAP4K5, MAPK1, MAPK10, MAPK11, MAPK15, MAPK3, MAPK7, MAPK8, MAPK9, MAPKAPK2, MAPKAPK3, MAPKAPK5, MARK1, MARK2, MARK3, MARK4, MASTL, MELK, MERTK, MET, MINK1, MKNK1, MKNK2, MOK, MOS, MST1, MST1R, MTOR, MYLK4, MYO3A, MYO3B, NEK1, NEK11, NEK2, NEK3, NEK4, NEK5, NEK6, NEK7, NEK8, NEK9, NIM1K, NLK, NTRK1, NUAK1, NUAK2, OSR1, PAK1, PAK2, PAK3, PAK4, PAK5, PAK6, PASK, PBK, PDGFRB, PDK1, PHKG1, PHKG2, PIM1, PIM2, PIM3, PINK1, PKN1, PKN2, PKN3, PLK1, PLK4, PRKACA, PRKACB, PRKCA, PRKCB, PRKCD, PRKCE, PRKCG, PRKCI, PRKD1, PRKD2, PRKD3, PRKDC, PRKG1, PRKG2, PRKX, PTK2, PTK2B, RAF1, RET, RIPK1, RIPK2, RIPK3, RIPK4, ROCK1, ROCK2, RPS6KA2, RPS6KA3, RPS6KA4, RPS6KA5, RPS6KA6, SBK1, SGK1, SGK3, SIK2, SIK3, SLK, SMG1, SNRK, SRPK1, SRPK2, SRPK3, STK10, STK11, STK16, STK17A, STK24, STK25, STK26, STK3, STK32B, STK32C, STK33, STK38L, SYK, TAOK2, TBK1, TEK, TGFBR1, TGFBR2, TLK1, TLK2, TNIK, TP53RK, TRPM6, TRPM7, TSSK1B, TSSK2, TSSK6, TTBK1, TTBK2, TTK, TYK2, UHMK1, ULK1, ULK2, VRK1, VRK2, WNK1, WNK3, WNK4, ZAP70
Column: 41419_2026_9170_MOESM3_ESM.xlsx-Down_Human_BI3406_Kinase-Term

Genes (262): AAK1, ACVR1B, ACVR2B, AKT1, AKT2, AKT3, ATM, ATR, AURKA, BCKDK, BMP2K, BMPR1B, BMPR2, BRSK1, BRSK2, BUB1, CAMK1D, CAMK1G, CAMK2A, CAMK2B, CAMK2D, CAMK4, CAMKK1, CAMKK2, CDC42BPA, CDC42BPB, CDC7, CDK1, CDK10, CDK12, CDK13, CDK14, CDK16, CDK17, CDK18, CDK19, CDK2, CDK3, CDK4, CDK5, CDK6, CDK7, CDK8, CDK9, CDKL1, CDKL5, CHEK2, CHUK, CILK1, CIT, CLK1, CLK2, CLK3, CLK4, DAPK1, DAPK2, DAPK3, DCLK1, DCLK2, DYRK1A, DYRK1B, DYRK2, DYRK3, DYRK4, EEF2K, EGFR, EIF2AK2, EIF2AK3, EIF2AK4, EPHA3, EPHA7, EPHB2, ERBB2, ERBB4, ERN1, FAM20C, FGFR3, FYN, GAK, GCK, GRK1, GSK3A, GSK3B, HIPK1, HIPK2, HIPK3, HIPK4, HUNK, IKBKB, IKBKE, IRAK1, IRAK4, JAK1, JAK2, JAK3, KDR, LATS1, LATS2, LIMK2, LRRK2, MAK, MAP2K1, MAP2K2, MAP2K4, MAP2K5, MAP3K1, MAP3K10, MAP3K11, MAP3K15, MAP3K19, MAP3K2, MAP3K20, MAP3K21, MAP3K6, MAP3K9, MAP4K1, MAP4K4, MAP4K5, MAPK1, MAPK10, MAPK11, MAPK15, MAPK3, MAPK7, MAPK8, MAPK9, MAPKAPK2, MAPKAPK3, MAPKAPK5, MARK1, MARK2, MARK3, MARK4, MASTL, MELK, MERTK, MET, MINK1, MKNK1, MKNK2, MOK, MOS, MST1, MST1R, MTOR, MYLK4, MYO3A, MYO3B, NEK1, NEK11, NEK2, NEK3, NEK4, NEK5, NEK6, NEK7, NEK8, NEK9, NIM1K, NLK, NTRK1, NTRK3, NUAK1, NUAK2, OSR1, PAK1, PAK2, PAK3, PAK4, PAK5, PAK6, PASK, PBK, PDGFRB, PDK1, PHKG1, PHKG2, PIM1, PIM2, PIM3, PINK1, PKN1, PKN2, PKN3, PLK1, PRKACA, PRKACB, PRKCA, PRKCB, PRKCD, PRKCE, PRKCG, PRKCI, PRKD1, PRKD2, PRKD3, PRKDC, PRKG1, PRKG2, PRKX, PTK2, RAF1, RET, RIPK1, RIPK2, RIPK3, RIPK4, ROCK1, ROCK2, RPS6KA2, RPS6KA3, RPS6KA4, RPS6KA5, RPS6KA6, SBK1, SGK1, SGK3, SIK2, SIK3, SLK, SMG1, SNRK, SRPK1, SRPK2, SRPK3, STK10, STK11, STK16, STK17A, STK24, STK25, STK26, STK3, STK32B, STK32C, STK33, STK38L, SYK, TAOK2, TBK1, TEK, TLK1, TLK2, TNIK, TNK1, TP53RK, TRPM6, TRPM7, TSSK1B, TSSK2, TSSK6, TTBK1, TTBK2, TTK, UHMK1, ULK1, ULK2, VRK1, VRK2, WNK1, WNK3, WNK4
Column: 41419_2026_9170_MOESM3_ESM.xlsx-Down_Human_IMA_BI3406_Kinase-Term

Paper: PMC13748536
